Paper: PMC7374707
Gene lists read by software from the paper's tables and supplementary files (Rummagene). Names were converted to human gene symbols, whatever the organism studied; row order is not kept.

Column: 41467_2020_17433_MOESM9_ESM.xlsx-Supplementary_Data_5-Gene_symbol
Caption: Of the thousands of known sphingolipid structures**5**  Supplementary Data 5
Genes (176): A4GALT, AASDHPPT, ACER1, ACER2, ALG12, ALG2, ALG3, ASAH1, ASAH2, B3GNT2, B3GNT5, B3GNT6, B4GALNT1, B4GALT1, B4GALT2, B4GALT3, B4GALT4, B4GALT5, B4GALT7, BCKDHA, BCKDHB, CDIPT, CEL, CERK, CES1, CES2, CES5A, CHMP4A, CHPT1, CLC, CLCF1, DAD1, DDOST, DGAT1, DGAT2, DLD, DUSP11, ENPP7, EPX, ESA4, ESB3, ESD, FASN, FUT9, GAA, GAL3ST1, GALC, GALNT1, GALNT10, GALNT11, GALNT12, GALNT13, GALNT14, GALNT15, GALNT16, GALNT17, GALNT18, GALNT2, GALNT3, GALNT4, GALNT5, GALNT6, GALNT7, GALNT8, GALNT9, GANAB, GANC, GBA1, GBA3, GBGT1, GLA, GLB1, GLB1L, INPP4A, INPP4B, ITPKA, ITPKB, KAT5, KAT6A, KAT6B, LALBA, LCAT, LCT, LGALS13, LIPA, LIPB, LIPC, LIPF, LIPG, LPL, LPO, LRAT, LYPLA1, LYPLA2, MGAM, MOGAT3, MPO, NAA10, NT5C, NT5C1A, NT5C1B, NT5C2, NT5C3A, NT5E, NT5M, OXSM, PAPSS2, PEMT, PI4KA, PI4KB, PIGA, PIGC, PIGH, PIGP, PIGQ, PIK3C2A, PIK3C2B, PIK3C2G, PIK3C3, PIK3CA, PIK3CB, PIK3CD, PIK3CG, PIKFYVE, PIP4K2A, PIP4K2B, PIP4K2C, PIP5K1A, PIP5K1B, PIP5K1C, PISD, PLA2G10, PLA2G12A, PLA2G12B, PLA2G15, PLA2G1B, PLA2G2A, PLA2G2D, PLA2G2E, PLA2G2F, PLA2G3, PLA2G4A, PLA2G4C, PLA2G4D, PLA2G4E, PLA2G4F, PLA2G5, PLA2G6, PLD1, PLD2, PLPP1, PLPP2, PLPP3, PNLIP, PNLIPRP1, PNLIPRP2, PNPLA3, PRDX6, RPN1, RPN2, SGMS1, SMPD1, SMPD2, SMPD3, SMPD4, SOAT1, SOAT2, SPHK1, SPHK2, ST3GAL5, STT3A, STT3B, TPO, TPTE2, UGCG, UGT8
